Paper: PMC12062605
Source: Rummagene, which extracts columns of genes from supplementary tables. Genes are given as human symbols even where the study used another organism, and not in the table's order.

Column: sj-docx-1-tam-10.1177_17588359251332154.docx-1-Cell_type_specific_genes
Genes (59): FPR1, MS4A1, CD68, MS4A4A, KIR2DL3, CD3G, CEACAM3, NKG7, XCL1, TRAT1, CPA3, CD244, HDC, HSD11B1, SH2D1A, S100A12, SPIB, CD209, CD3E, CD8A, CD19, FCRL2, KIR3DL1, CSF3R, IL21R, CD84, CCL13, FCAR, CD3D, KIR3DL2, KLRK1, GZMH, TCL1A, XCL2, TBX21, PRF1, BLK, SIGLEC5, PTPRC, LAG3, TNFRSF17, GNLY, CD6, MS4A2, PNOC, TPSB2, GZMA, CTSW, NCR1, CD163, TPSAB1, KLRB1, CD8B, EOMES, GZMB, KLRD1, FOXP3, PTGER4, FCGR3B
